Paper: PMC9298239
Gene lists read by software from the paper's tables and supplementary files (Rummagene). Names were converted to human gene symbols, whatever the organism studied; row order is not kept.

Column: MEC-31-482-s001.docx-0-Gene
Caption: search to other colour‐linked genes besides MC1R, we mapped 22 autosomal candidate genes (Appendix **S3**)  Appendix S3  Click here for additional data file
Genes (19): MFSD12, CREB1, AGRP, OCA2, PCSK2, GPER1, CTHRC1, TYR, MC1R, KIT, RAB38, SOX10, POMC, CORIN, NR3C2, MGRN1, DCT, GPR143, ATP6V1C2
